Paper: PMC12309891
Gene lists read by software from the paper's tables and supplementary files (Rummagene). Names were converted to human gene symbols, whatever the organism studied; row order is not kept.

Column: biolipen-14-062057-TableS3.xlsx-Integrated_meanRank-Transcription_Factor
Genes (1609): TRERF1, GPBP1, DMRTB1, ZBED2, DZIP1, NAIF1, NR2F1, ZNF683, ZFX, HOXD9, ZNF813, TSHZ3, SIX1, FOXD4L5, CREB3L3, ZIC3, MBD6, EGR4, ZBED6, ZNF836, ZNF816, UNCX, ONECUT2, KLF11, ZNF827, ZNF729, HOXB9, ZNF793, TFDP3, HMX1, ZNF165, ZNF229, HOXC11, IRX5, ZNF324, THRA, KMT2A, HSFX1, ZSCAN30, MYRFL, OVOL2, ZFP57, GTF2IRD1, ZNF132, BCL11A, ZNF790, HINFP, ZNF780A, TEAD4, ZNF300, ZBED11, E2F3, ZBTB8B, BARX2, E2F6, ZKSCAN8, DUX4, TBX6, THAP7, NRF1, ISL1, FOXP1, NFKB1, ZNF831, ZNF264, TBX4, PAX8, ZBED5, NANOG, RHOXF1, ZIK1, MGA, ZNF587, ZNF140, IRX3, ZNF470, TEF, ZNF791, CREM, TIGD6, PPARD, ZNF114, ZFP92, ZBTB26, ZNF44, MYC, SIX6, HMBOX1, ZBTB41, ZNF473, ZNF624, ZUP1, KLF6, ISX, INSM2, ZFP28, ZNF567, FOXE3, ZNF391, ZNF226, ZFP2, MEIS2, THAP12, SPIC, EHF, RBPJL, JAZF1, GATA1, MYOD1, ZNF559, ZNF85, ELF3, ZNF227, ZNF358, PKNOX2, ZNF750, ONECUT3, ARID2, GMEB2, PTF1A, SHOX, ZNF814, MEIS3, MYT1, ZNF852, ZNF654, AKAP8, MEF2D, CENPX, ZNF75D, SPI1, ELF5, SCMH1, ZNF527, RXRB, SOX8, PRDM10, PBX1, ZNF281, THAP4, ZNF480, ZNF721, ZNF8, ZFP62, CSRNP3, GZF1, ZNF688, CGGBP1, ETV6, ZNF536, PHOX2A, ZNF530, EEA1, GFI1, CEBPZ, LHX5, EGR1, LBX1, KLF10, SOX7, CSRNP1, GTF2IRD2B, SRCAP, ZNF160, HIVEP1, ZNF641, TP53, ZBTB40, ZNF655, ZNF35, ZNF599, ZNF569, KDM5B, ZNF775, MYSM1, TFCP2L1, ZNF274, PCGF6, GBX1, TP63, BRF2, SMAD1, ZC3H8, ZNF77, FOXC2, FOXA2, ZNF568, LMX1B, ZNF213, ZNF679, PBX4, HNF4A, ZNF804A, FOXQ1, ZNF2, ZNF43, ZNF445, ZNF547, LHX9, SREBF2, BCL6B, ZNF526, MXD4, ZNF502, ZNF843, TBX10, RUNX3, ZNF74, BNC1, WIZ, GMEB1, DEAF1, PEG3, MEF2B, BHLHA9, FOXR2, FOXR1, KLF14, YY1, DR1, ZNF546, ZNF564, ZNF23, EBF4, BHLHA15, CPEB1, PRDM16, ZNF37A, ZNF575, ZNF639, ZNF644, HOXD3, IRF8, ZBTB9, NHLH1, POU5F2, HOXC12, PRDM9, ZSCAN10, BCL11B, ZSCAN5B, ZBTB44, NFKB2, ATF6, PAX7, DLX4, ZNF699, HOXA1, CENPA, ZNF529, ZNF367, ETV7, ELF1, ZNF181, THAP9, SOX6, TBX21, CTCF, ZNF615, FOXN1, GRHL1, ZNF20, FAM170A, ZNF326, ZNF354C, STAT5A, PATZ1, HSFX2, ZNF80, LIN54, ARID3B, ZNF525, ZNF479, LYL1, MESP1, ZNF662, ZZZ3, ASH1L, USF1, TLX1, HOXA9, ADNP2, GLI2, ZNF205, HOXC5, E2F1, ZNF705B, ZNF157, PAX9, HIVEP2, CXXC1, POU2F2, ZNF658, ZNF222, ZNF33B, GCM2, ZNF544, FOXD2, RFX7, BARHL2, SATB1, HNF1A, RFX4, PLAGL1, ZNF623, SCAND3, IRF7, TCF24, YY2, ZNF436, FOXE1, SOX15, HOXA3, PITX2, FOXN3, IKZF2, ZNF749, NEUROD1, ESRRG, MBD1, ZKSCAN3, ZXDB, ZNF319, HOXA4, ZNF438, ZSCAN31, MAFB, PLSCR1, ZNF804B, CDX2, HOXA5, BARHL1, ZNF148, ZNF324B, ZNF789, GABPA, FOXB2, NR2F2, ASCL2, ZNF600, CRX, FOXD4L1, ZBTB1, TEAD1, ETV3L, EMX2, MYNN, E2F4, ZNF573, TMF1, POU3F4, MYBL2, ZNF507, SOX5, ZNF184, ZNF467, ZNF521, ZNF425, ZNF717, KLF5, POU5F1, ZNF316, NFYA, KLF15, ZBTB35, ZNF224, MEF2A, UBP1, MSANTD3, ZNF705A, TGIF2LY, ZNF805, NFIC, ZNF431, ZNF516, SOX4, TBR1, ZBTB3, ZNF740, ATF4, TBPL1, PROX2, HOXB1, ARNT, TSHZ1, ZNF239, ZNF414, ZNF787, TFEC, ZNF17, ZNF428, ZNF280B, ZNF703, HES1, DUXA, PLAGL2, SP140L, AKNA, RFX6, ZNF354B, SON, ZSCAN5A, FOXI2, ZNF362, KLF2, ETV1, AEBP1, DMTF1, ZNF589, CHAMP1, ZNF404, RHOXF2B, MSX1, ZNF841, BMAL1, SP8, ZNF335, ZNF709, RELA, ZNF524, TIGD4, ARID5B, ZNF71, ZNF653, ZNF518A, ZBTB7C, ZBTB32, ZNF197, DMRTA2, ZHX3, ZNF341, ARNT2, ZNF799, STAT1, ZNF385A, GTF2I, ZNF669, SP9, BATF2, ZNF771, SCML4, HOXC13, ZNF263, GTF2B, SP100, TP73, ZNF594, HOXD13, DRGX, ZNF611, ZNF560, ZSCAN25, ZNF713, CUX1, CDC5L, RORB, ZNF322, ZFAT, IRF9, HNF1B, ALX1, ZNF347, NPAS3, POU2F3, ZNF772, MECP2, KLF13, PRDM15, HELT, FOXP2, SP110, HMG20B, ZNF423, DBX1, ZNF705G, RARA, ZKSCAN2, TIGD2, ZNF780B, ASCL5, ZNF850, ZNF14, SOHLH2, PITX3, ZNF275, AKAP8L, ZNF207, ATMIN, ZNF182, THRB, ZNF320, HSF4, ZNF12, THAP6, ZFP82, SOX14, DLX3, INSM1, ZBTB42, IRX4, ZFP91, HNF4G, FOXN4, NFIL3, ZNF605, E4F1, NFE2L3, ZNF33A, NCOA2, PURB, ZNF83, ZNF398, ZSCAN32, ZNF385D, ZNF597, ZIM2, CENPB, ZNF540, SIM2, PITX1, ZNF629, ZNF676, HEY1, EN1, ZSCAN20, ASCL4, HES6, ZNF879, TFCP2, LHX4, ZNF724, ZMAT4, RFX1, GATAD2B, ZNF585B, RFX3, POU4F1, ZBTB14, ZNF492, TERF1, BAZ2A, ZNF418, NR4A2, PRDM4, ZNF280C, ALX4, JRKL, DPF1, CAMTA2, HOXB8, ZNF462, ARGFX, PPARG, SOX12, FOXI1, ZNF484, SMYD3, ARID5A, ZNF283, ZNF672, CPXCR1, SNAPC5, ZNF174, TERF2, MSX2, JRK, IKZF3, GATAD2A, ESRRA, CXXC5, CREB3L1, ZNF682, PAX4, HOXB6, ZNF697, TLX2, ZSCAN21, ZFHX4, ZNF691, YBX2, GATA5, SRY, ZNF626, DMRT3, E2F2, GSC2, ZNF285, CDX1, FOSL2, RBCK1, ZNF830, ZNF598, MSGN1, ZNF16, ZNF736, POU4F3, MLXIP, MYF5, MLXIPL, SOX3, GLI4, ANKZF1, FOXN2, NPAS1, TSC22D1, ATF3, EVX1, FOXC1, CREBZF, BCL6, CENPS, ZNF90, ZNF230, ZNF407, FBXL19, HOMEZ, HIC1, NR5A2, ZNF737, KLF17, WT1, THAP8, HEY2, ATF1, ZNF596, ZBTB34, ZSCAN22, HOXA13, SIX5, ZNF91, HAND2, ZNF670, ZNF304, ZNF732, ZBTB11, ZNF510, BATF3, SALL4, NOTO, PHF20, TET1, ZNF678, MEOX2, NEUROG2, TBXT, ZNF277, ZNF268, RREB1, HOXD11, HES5, MSC, ZNF761, REPIN1, ZNF468, ZBED3, MEF2C, TCF7L1, SOX21, CBLL2, ZNF785, POU3F2, ZGLP1, ZNF292, FOXG1, TIGD1, MNX1, ZNF675, NRL, TPRX1, ZNF121, NCOA1, ZNF397, TFAP2C, FOXD1, MXD1, PROX1, ZNF768, POU3F1, ZNF764, ZNF302, ZNF705D, FOXK1, ZNF627, VDR, ZNF608, ETS1, NFYC, PRDM6, GLIS2, MTERF1, MTF1, ZNF687, ZNF511, NEUROD6, NR0B1, ZNF664, ZNF439, RFX5, FOXJ3, ZNF512, ZNF708, ZNF711, SKOR2, ZNF214, ZNF189, TCF7L2, DACH2, TCF20, ZNF557, GATA4, ZNF154, ZNF865, ZKSCAN1, NEUROG1, ZNF417, ZNF76, ZNF443, STAT6, NR2E1, HOXC8, HOXD8, NFE2, ALX3, FEZF2, ZNF778, ZNF254, KLF12, NFX1, ZNF32, HMGA2, ZNF146, KDM2B, ZMAT1, RAX, ZNF878, ZNF416, HSFY1, FOXJ1, ZNF646, ZNF143, ZNF215, ZNF195, PURG, ZNF493, TWIST1, ZNF581, ZNF24, RBAK, SIX2, MBNL2, ZNF875, ZNF519, FEZF1, ZNF727, ZBTB7B, FOXO4, ZNF251, GLMP, ZNF99, GTF2IRD2, ZNF343, TBX22, OTX1, SRF, PAX6, HIF3A, MAFK, ZNF426, GATA6, CEBPG, ZNF776, ZNF257, FEV, FIGLA, FOSL1, BAZ2B, ZFP64, SP1, BMAL2, SNAI2, OVOL3, IRX6, NFIB, ZNF606, TCF15, ZIC1, RFX8, TBPL2, ZNF562, NANOGP8, SP4, ZNF563, EMX1, ZNF628, ZNF555, BARX1, ZSCAN12, ZNF318, ELF4, JUNB, HOXA2, PDX1, L3MBTL4, GLI3, ZNF689, PHF1, DMBX1, PRR12, LHX2, TAL2, ZNF853, PRMT3, USF3, RBSN, GRHL2, CREB3L4, ZNF223, ZNF81, OLIG2, HOXD1, FOXO1, BACH1, ZNF486, ZNF433, POU6F2, LEF1, HES7, HOXB7, ZNF792, MAX, ZSCAN16, TGIF2, TFEB, GTF3A, ZBTB8A, ZNF334, FOXP4, TBX2, ZNF490, DMRT2, ZNF684, HOXA7, PBX3, TIGD3, ZNF808, TRPS1, HOXB5, ERG, ZNF101, ZNF512B, CXXC4, ATOH1, ZNF19, NFATC2, DMRT1, PRDM5, CHCHD3, ONECUT1, ZNF317, ZSCAN23, ZNF844, SMAD3, ZNF329, ZNF730, ZNF592, ATF5, ZNF696, NOBOX, LCORL, ZBTB22, NEUROG3, IRF5, ZNF483, ZFY, ZNF217, NPAS4, NR1H4, CIC, MAF, MBD4, EPAS1, TBX18, LCOR, NFE2L1, ZBTB45, ZNF444, ZNF668, POU4F2, GATA2, ETV3, ZNF610, ERF, ZNF595, NME2, ZFHX2, NFIA, ZNF135, TOPORS, TFAP2E, AHRR, NR1I3, ETV2, ZNF551, ZNF648, FOXI3, ZNF385B, MAFA, ZIC4, ZNF766, ZNF469, ZNF180, ATF7, TEAD2, SPEN, LHX6, ARHGAP35, BNC2, ZNF888, BBX, HMGA1, RLF, SOX11, NR2E3, FOXO6, NANOGNB, HOXB2, RFX2, ZNF782, E2F8, ZNF26, PRRX1, ZNF706, ZNF614, TBX5, HMGN3, THAP3, HDX, ZNF613, ZNF695, ZBTB12, EN2, AR, ZNF700, DOT1L, TFE3, ZNF726, ZNF883, ZNF408, BPTF, ZNF621, STAT5B, POU2F1, CEBPD, ZNF212, ZNF107, ZBTB48, GFI1B, ZNF550, ZNF410, PRDM8, ZNF556, HOXB4, FERD3L, ZNF784, ZNF66, SP140, ZNF286A, LIN28B, ZNF446, ZNF667, ST18, MXD3, CLOCK, ZFPM2, ZNF30, ZNF395, SOX9, JDP2, SMAD4, ZNF783, NFXL1, CEBPB, POGK, ZNF365, ZNF500, ZBTB49, KAT7, TGIF1, PAX2, TEAD3, VSX2, HLX, HOXD12, TAL1, DBX2, ZNF582, OSR1, MYBL1, ZSCAN26, CEBPE, SP7, REXO4, POU2AF1, ZBTB46, NFATC3, CASZ1, ATF6B, TSHZ2, ZFHX3, GLYR1, SOX10, PRRX2, ZSCAN1, ZNF219, GLIS1, SKOR1, NR4A1, MYCL, IRX2, ZNF701, TBX19, TFAP2A, ZNF558, ZNF549, ZNF566, HBP1, ZNF366, CREB3, FOXO3, PRDM1, ZNF735, ZFP69B, NEUROD2, SETDB2, REL, NR2C2, NKRF, HES2, SALL1, NFATC4, ZNF260, SPDEF, HOXA11, HSF5, NFE2L2, TCF3, ZFP37, ZNF155, SOX18, CUX2, PRDM14, ZNF821, NR4A3, ZNF471, ZNF607, ZNF337, ZNF331, RARG, BACH2, SP5, ZBTB18, SLC2A4RG, ZBTB16, TBX3, SOX1, STAT2, VSX1, ZFP69, BSX, KCMF1, ZNF394, TFAP2D, RORC, FLI1, ARX, ZKSCAN4, EVX2, FLYWCH1, CSRNP2, ZNF630, MAFF, ZNF280D, PHF21A, DPRX, HSF2, VAX1, TET2, ZNF587B, ZNF454, LHX8, CEBPA, ADNP, DACH1, ZNF440, SETBP1, FOXD4, ZBTB43, IRF6, KIN, ZNF100, ZNF800, TFDP1, ZNF707, MBD2, GBX2, KLF4, ZFP41, RAG1, ELK3, TWIST2, XPA, HSF1, TCF4, RAX2, ZNF488, E2F5, ZNF747, OSR2, HMG20A, NACC2, MAFG, GLIS3, TFAP2B, FOXD3, FOXF2, ZNF45, ZNF415, KCNIP3, ZNF714, SEBOX, MSANTD4, CREBL2, CREB3L2, DPF3, ZNF554, HOXB13, MYB, ZNF674, BHLHE40, NR1H3, LBX2, OVOL1, ZNF142, PGR, ZNF236, THAP2, HIVEP3, ZNF134, BATF, CREB1, JUN, ZNF649, SKIL, RXRG, ZNF233, HEYL, SNAI3, RHOXF2, FOXD4L3, NR1I2, HOXC9, IRF3, MYPOP, ZFP42, KLF9, RORA, ZNF586, SALL3, ZSCAN4, MEIS1, FOXF1, ZNF276, FOXA1, AIRE, HLF, NFAT5, MYF6, SAFB, FIZ1, NR3C2, ZNF225, PRDM13, HESX1, IKZF1, ZNF221, CBX2, ZBTB5, ZGPAT, ZNF770, EGR3, ZIM3, BHLHE41, PKNOX1, HMX3, FOXA3, POU3F3, ZNF763, ZNF117, ESR1, HHEX, SNAI1, CENPT, ZNF585A, ZNF548, ZNF474, MYCN, MNT, EOMES, ZBTB4, ZNF835, ZNF136, MZF1, ZBTB33, ZNF429, TRAFD1, ZNF432, ZXDC, SETDB1, TCF12, ZBED1, E2F7, TTF1, HAND1, ZNF177, MXI1, ZNF350, ZNF574, ELK1, ESRRB, ZNF211, HOXC6, ZNF284, ZNF25, SP3, ZFP14, KLF8, ISL2, ZNF625, HOXD10, ZNF41, ZNF620, HES4, MESP2, HOXC4, TLX3, PPARA, HOXA6, L3MBTL1, MITF, LMX1A, ZNF660, ANHX, CC2D1A, RELB, ZNF576, ZNF419, ZBTB37, VENTX, ZNF880, SAFB2, SHOX2, ZHX2, DMRTA1, FOXP3, ZNF273, OLIG1, ZFP30, MKX, FOXS1, MYT1L, PAX5, ZNF565, ZNF746, ZNF93, ZNF208, ZNF112, ZNF677, CREB5, ZNF518B, ZNF616, SNAPC2, ZNF248, ZNF382, IKZF4, ZSCAN2, MEOX1, ZNF704, THAP11, GCM1, SMAD5, MTF2, ZNF79, FOXD4L6, ZNF200, TBX1, ZBTB39, ZKSCAN7, IRF4, ZBTB25, ZNF718, ZNF561, NR1D2, ZBTB7A, RARB, GSC, NFYB, TFAP4, MTERF3, ZNF441, ZNF846, LTF, ZNF680, ZNF845, ZNF485, HOXD4, BHLHE23, ZBTB6, PBX2, KLF3, KDM2A, ZNF69, DLX1, ZNF333, NFIX, ZNF449, GPBP1L1, VAX2, SOX17, ZNF823, RUNX1, TGIF2LX, MIXL1, FOXK2, PURA, THAP1, USF2, ZNF577, SOX30, SPIB, KMT2B, ATOH7, TIGD7, ZNF583, ZNF528, CCDC17, OTX2, NR6A1, ZNF266, SALL2, ZNF346, STAT4, ZNF232, BHLHE22, ZNF461, DMRTC2, ARID3C, HOXA10, ZBTB38, GLI1, ZNF420, ZNF7, ASCL1, POU1F1, ZNF92, XBP1, ZNF253, ZBTB2, MYRF, ZSCAN5C, ZNF141, FOSB, ZNF786, LHX3, ZNF503, SKI, ZNF774, REST, HES3, TBX20, MECOM, ZNF777, SOX2, ZNF652, OLIG3, ZNF311, GRHL3, HOXB3, ZNF460, PLAG1, DBP, ZNF234, SIX3, SIX4, NR2C1, ZNF287, ZBED4, DNTTIP1, ZNF619, ZNF728, YBX1, TCF21, KLF1, SREBF1, PROP1, NCOA3, ZNF10, KLF16, VEZF1, TFDP2, ZNF681, TBP, ZNF384, ZNF451, FOXD4L4, EBF3, ZSCAN9, ZBTB20, THAP5, FOXM1, ZNF765, ZNF572, ZNF609, SMAD9, ZNF665, ZNF98, ZFP90, ZBTB47, ZNF552, ZXDA, MTERF2, RUNX2, IRX1, PAX3, L3MBTL3, ZNF517, ZNF710, ZNF716, ZNF22, DLX6, ZNF487, ZBTB24, ZNF580, TBX15, LHX1, ZEB1, ZNF124, ZFP3, TERB1, TCF7, ZNF571, ZNF396, EBF1, AHDC1, SCRT2, ZNF169, GSX2, ZNF385C, NR5A1, LEUTX, ZNF383, ZNF578, ZNF837, ESX1, MTERF4, SGSM2, NR3C1, ZNF138, SP6, FOS, PREB, ZNF496, ZNF345, NR1H2, NR1D1, ZNF28, ARID3A, DDIT3, ZNF202, PCGF2, ELF2, ZKSCAN5, CAMTA1, DNMT1, ZBTB17, ZSCAN29, AHR, ZEB2, SP2, ZNF860, HIC2, MAZ, ZNF541, TIGD5, ZNF501, IRF1, ETV5, POU5F1B, ZNF773, SNAPC4, ZNF543, MLX, ZNF491, ZSCAN18, IKZF5, ZNF514, ZNF34, FOXL1, ETV4, LIN28A, ZNF532, ZNF442, ZNF57, ZNF133, DRAP1, JUND, CTCFL, ZNF584, ZIC5, PHOX2B, ZNF506, ATOH8, ZNF513, ZNF70, ZNF48, GSX1, SATB2, FOXB1, HSFY2, PRDM2, THAP10, DLX5, ZNF3, FOXJ2, PA2G4, TET3, PAX1, SIM1, ZNF671, OTP, SCRT1, ZNF296, ATF2, PRDM12, IRF2, ZFPM1, ZNF175, MYOG, RBPJ, NHLH2, ZHX1, ASCL3, RXRA, NR2F6, ZBTB21, ZNF570, YBX3, NPAS2, ZNF280A, TCF23, SOHLH1, ZNF250, SOX13, ZNF18, POU6F1, SPZ1, NFATC1, THYN1, DLX2, SCX, KLF7, CDX4, ZNF282, ZNF829, ZNF235, ZIC2, ZFP1, ZNF618, ZNF256, PIN1, ESR2, TCFL5, NEUROD4, AEBP2, HOXC10, ZNF354A, GATA3, HIF1A, ZNF267, AHCTF1, FOXL2, ZBTB10, ETS2, MSANTD1, ZNF497, HMX2, FOXH1, ZNF891, MBD3, EGR2, EBF2, ZNF534, ZNF84, ZNF692, ZNF430, ZNF579, CARF, STAT3, ZNF75A, ELK4
